Source: Rummagene, which extracts columns of genes from supplementary tables. Genes are given as human symbols even where the study used another organism, and not in the table's order.

Genes (71): ADAMTS13 ALDOA ASXL1 ATM ATR BCORL1 BLM BRCA2 C6 CBL CDKN2A CEBPA CLPB CSF1R DNMT3A EGLN1 EZH2 FANCB FANCE FANCF FANCM FLT3 GATA1 GATA2 GCLC GNAS HNRNPK ID3 IDH2 IRF1 JAK1 JAK3 KIT KMT2A KMT2C KMT2D KRAS LPIN2 LRP1B MRE11 MSH6 MTR NBEAL2 NBN NCOR2 NF1 NOTCH1 NOTCH2 NPM1 NRAS NUP214 PGK1 PHF6 PTPN11 RAD21 RIT1 RUNX1 SERPINF2 SETBP1 SETD2 STAG2 TCIRG1 TET2 TNFRSF13B TP53 U2AF1 VKORC1 VPS33B VWF WT1 ZRSR2
Column: 12935_2024_3368_MOESM1_ESM.docx-0-Gene

Paper: PMC11103850
